Paper: PMC11619632
Source: Rummagene, which extracts columns of genes from supplementary tables. Genes are given as human symbols even where the study used another organism, and not in the table's order.

Column: v1.xml-Table_1-Antibody
Genes (6): MRC1, CD86, CD68, IL10, FOXO3, CD163

Column: v1.xml-Table_1-Antibody_1
Genes (6): IL6R, IL6, LEP, LDLR, CCL2, TTN

Column: v1.xml-Table_2-Gene_Name
Genes (12): CD68, CCL2, MYOD1, MRC1, TRIM63, CD163, TTN, IL6, ADIPOQ, LEP, FOXO3, CD86
